Paper: PMC7943886
Source: Rummagene, which extracts columns of genes from supplementary tables. Genes are given as human symbols even where the study used another organism, and not in the table's order.

Column: Table_1.xlsx-Table_S1-Unnamed_1
Caption: examined 29 immune-related gene sets representing multiple immune cell types, pathways, and functions ( **Supplementary Table 1**)  Click here for additional data file
Genes (5): CD274 LGALS9 NECTIN3 PDCD1LG2 VSIR

Column: Table_1.xlsx-Table_S1-Unnamed_2
Caption: examined 29 immune-related gene sets representing multiple immune cell types, pathways, and functions ( **Supplementary Table 1**)  Click here for additional data file
Genes (11): CD40 CD58 CD70 ICOSLG SLAMF1 TNFSF14 TNFSF15 TNFSF18 TNFSF4 TNFSF8 TNFSF9

Column: Table_1.xlsx-Table_S1-Unnamed_3
Caption: examined 29 immune-related gene sets representing multiple immune cell types, pathways, and functions ( **Supplementary Table 1**)  Click here for additional data file
Genes (10): BACH2 BANK1 BLK BTLA CD79A CD79B FCRL1 FCRL3 HVCN1 RALGPS2

Column: Table_1.xlsx-Table_S1-Unnamed_4
Caption: examined 29 immune-related gene sets representing multiple immune cell types, pathways, and functions ( **Supplementary Table 1**)  Click here for additional data file
Genes (259): BMP1 BMP10 BMP15 BMP2 BMP2K BMP3 BMP4 BMP5 BMP6 BMP7 BMP8A BMP8B BMPER BMPR1A BMPR1B BMPR2 CCL1 CCL11 CCL13 CCL14 CCL15 CCL16 CCL17 CCL18 CCL19 CCL2 CCL20 CCL21 CCL22 CCL23 CCL24 CCL25 CCL26 CCL27 CCL28 CCL3 CCL3L1 CCL3L3 CCL4 CCL4L1 CCL5 CCL7 CCL8 CCR1 CCR10 CCR2 CCR3 CCR4 CCR5 CCR6 CCR7 CCR8 CCR9 CCRL2 CSF1 CSF1R CSF2 CSF2RA CSF2RB CSF3 CSF3R CX3CL1 CX3CR1 CXCL1 CXCL10 CXCL11 CXCL12 CXCL13 CXCL14 CXCL16 CXCL17 CXCL2 CXCL3 CXCL5 CXCL6 CXCL8 CXCL9 CXCR1 CXCR2 CXCR3 CXCR4 CXCR5 CXCR6 EPO EPOR HACL2 IFNA1 IFNA10 IFNA13 IFNA14 IFNA16 IFNA17 IFNA2 IFNA21 IFNA4 IFNA5 IFNA6 IFNA7 IFNA8 IFNAR1 IFNAR2 IFNB1 IFNE IFNG IFNGR1 IFNGR2 IFNK IFNL1 IFNL2 IFNL3 IFNLR1 IFNW1 IL10 IL10RA IL10RB IL11 IL11RA IL12A IL12B IL12RB1 IL12RB2 IL13 IL13RA1 IL13RA2 IL15 IL15RA IL16 IL17A IL17B IL17C IL17D IL17F IL17RA IL17RB IL17RC IL17RD IL17RE IL17REL IL18 IL18BP IL18R1 IL18RAP IL19 IL1A IL1B IL1R1 IL1R2 IL1RAP IL1RAPL1 IL1RAPL2 IL1RN IL2 IL20 IL20RA IL20RB IL21 IL21R IL22 IL22RA1 IL22RA2 IL23A IL23R IL24 IL25 IL26 IL27 IL27RA IL2RA IL2RB IL2RG IL3 IL31 IL31RA IL32 IL33 IL33R IL34 IL36A IL36B IL36G IL36R IL36RN IL37 IL38 IL3RA IL4 IL4I1 IL4R IL5 IL5RA IL6 IL6R IL6ST IL7 IL7R IL9 IL9R ILDR1 ILDR2 ILF2 ILF3 ILK ILKAP NOCT TGFA TGFB1 TGFB1I1 TGFB2 TGFB3 TGFBI TGFBR1 TGFBR2 TGFBR3 TGFBRAP1 TIPE1 TIPE2 TIPE3 TNF TNFAIP1 TNFAIP2 TNFAIP3 TNFAIP6 TNFAIP8 TNFRSF10A TNFRSF10B TNFRSF10C TNFRSF10D TNFRSF11A TNFRSF11B TNFRSF12A TNFRSF13B TNFRSF13C TNFRSF14 TNFRSF17 TNFRSF18 TNFRSF19 TNFRSF1A TNFRSF1B TNFRSF21 TNFRSF25 TNFRSF4 TNFRSF6B TNFRSF8 TNFRSF9 TNFSF10 TNFSF11 TNFSF12 TNFSF12-TNFSF13 TNFSF13 TNFSF13B TNFSF14 TNFSF15 TNFSF18 TNFSF4 TNFSF8 TNFSF9 TPO XCL1 XCL2

Column: Table_1.xlsx-Table_S1-Unnamed_6
Caption: examined 29 immune-related gene sets representing multiple immune cell types, pathways, and functions ( **Supplementary Table 1**)  Click here for additional data file
Genes (47): ADORA2A BTLA BTNL2 CD160 CD200 CD200R1 CD244 CD27 CD274 CD276 CD28 CD40 CD40LG CD44 CD48 CD70 CD80 CD86 CTLA4 HAVCR2 HHLA2 ICOS ICOSLG IDO1 IDO2 KIR3DL1 LAG3 LAIR1 LGALS9 NRP1 PDCD1 PDCD1LG2 TIGIT TMIGD2 TNFRSF14 TNFRSF18 TNFRSF25 TNFRSF4 TNFRSF8 TNFRSF9 TNFSF14 TNFSF15 TNFSF18 TNFSF4 TNFSF9 VSIR VTCN1

Column: Table_1.xlsx-Table_S1-Unnamed_9
Caption: examined 29 immune-related gene sets representing multiple immune cell types, pathways, and functions ( **Supplementary Table 1**)  Click here for additional data file
Genes (20): HFE HLA-A HLA-B HLA-C HLA-DMA HLA-DMB HLA-DOA HLA-DOB HLA-DPA1 HLA-DPB1 HLA-DQA1 HLA-DQA2 HLA-DQB1 HLA-DQB2 HLA-DRA HLA-DRB1 HLA-DRB5 HLA-E HLA-F HLA-G

Column: Table_1.xlsx-Table_S1-Unnamed_11
Caption: examined 29 immune-related gene sets representing multiple immune cell types, pathways, and functions ( **Supplementary Table 1**)  Click here for additional data file
Genes (15): CCL5 CD19 CD8B CXCL10 CXCL13 CXCL9 GNLY GZMB IFNG IL12A IL12B IRF1 PRF1 STAT1 TBX21

Column: Table_1.xlsx-Table_S1-Unnamed_12
Caption: examined 29 immune-related gene sets representing multiple immune cell types, pathways, and functions ( **Supplementary Table 1**)  Click here for additional data file
Genes (9): CD68 CLEC5A CYBB FUCA1 GPNMB HS3ST2 LGMN MMP9 TM4SF19

Column: Table_1.xlsx-Table_S1-Unnamed_15
Caption: examined 29 immune-related gene sets representing multiple immune cell types, pathways, and functions ( **Supplementary Table 1**)  Click here for additional data file
Genes (9): EVI2B HSD17B11 KDM6B MEGF9 MNDA NLRP12 PADI4 SELL TRANK1

Column: Table_1.xlsx-Table_S1-Unnamed_17
Caption: examined 29 immune-related gene sets representing multiple immune cell types, pathways, and functions ( **Supplementary Table 1**)  Click here for additional data file
Genes (40): AIM2 ANXA1 BLNK BST2 CCND1 CD14 CD276 CD44 CXCL10 CXCL9 HMOX1 ICAM1 IFIT1 IFIT2 IFIT3 IFITM3 IL1RN IL33 ISG15 ITGA2 LGMN MMP7 MX1 MX2 NOX1 OAS1 OAS2 OAS3 PLA2G2A PLA2G2D PLAT PLAUR PPARG PTGES REL RETNLB SCARB1 TIRAP TLR2 TNFRSF12A

Column: Table_1.xlsx-Table_S1-Unnamed_18
Caption: examined 29 immune-related gene sets representing multiple immune cell types, pathways, and functions ( **Supplementary Table 1**)  Click here for additional data file
Genes (10): CLEC4C CXCR3 GZMB IL3RA IRF7 IRF8 LILRA4 PHEX PLD4 PTCRA

Column: Table_1.xlsx-Table_S1-Unnamed_19
Caption: examined 29 immune-related gene sets representing multiple immune cell types, pathways, and functions ( **Supplementary Table 1**)  Click here for additional data file
Genes (10): BTLA CD160 CD244 CD274 CTLA4 HAVCR2 LAG3 LAIR1 TIGIT VSIR

Column: Table_1.xlsx-Table_S1-Unnamed_20
Caption: examined 29 immune-related gene sets representing multiple immune cell types, pathways, and functions ( **Supplementary Table 1**)  Click here for additional data file
Genes (13): CD2 CD226 CD27 CD28 CD40LG ICOS SLAMF1 TNFRSF18 TNFRSF25 TNFRSF4 TNFRSF8 TNFRSF9 TNFSF14

Column: Table_1.xlsx-Table_S1-Unnamed_23
Caption: examined 29 immune-related gene sets representing multiple immune cell types, pathways, and functions ( **Supplementary Table 1**)  Click here for additional data file
Genes (8): CD38 CSF2 CTLA4 IFNG IL12RB2 LTA STAT4 TBX21

Column: Table_1.xlsx-Table_S1-Unnamed_24
Caption: examined 29 immune-related gene sets representing multiple immune cell types, pathways, and functions ( **Supplementary Table 1**)  Click here for additional data file
Genes (6): CXCR6 GATA3 IL26 LAIR2 PMCH SMAD2

Column: Table_1.xlsx-Table_S1-Unnamed_25
Caption: examined 29 immune-related gene sets representing multiple immune cell types, pathways, and functions ( **Supplementary Table 1**)  Click here for additional data file
Genes (119): ACAP1 ARHGAP15 ARHGAP25 ARHGAP30 ARHGAP9 CCL5 CCR2 CCR7 CD2 CD247 CD27 CD28 CD38 CD3D CD3E CD3G CD40 CD48 CD52 CD53 CD6 CD79A CD86 CD8A CFH CFHR1 CLEC2D CORO1A CSF2RB CST7 CYBB DOCK11 DOCK2 DOK2 EVI2B F5 FCRL3 FCRL5 FYB1 GIMAP4 GIMAP5 GIMAP6 GIMAP7 GLYR1 GPR171 GPR18 GPSM3 GZMK HCLS1 HCST ICOS IFFO1 IKZF1 IL10RA IL16 IL2RB IL2RG IL7R INPP5D IRF4 ITGA4 ITK ITM2C KLHL6 KLRD1 KLRK1 LAT LAX1 LCK LCP2 LILRB1 LPXN LY9 MAL MFNG MPEG1 MS4A1 MS4A6A MZB1 NCF4 NCKAP1L NLRC3 P2RY8 PAG1 PARVG PAX5 PIK3CD PLAC8 PLEK PRKCB PRKCQ PTPRC PTPRCAP PVRIG RIPOR2 SASH3 SELL SELPLG SH2D1A SIRPG SIT1 SLAMF1 SLAMF6 SPNS1 STAT4 STK10 TARP TBC1D10C TBX21 TCL1A THEMIS2 TIGIT TLR1 TNFRSF4 TRAF3IP3 TRAT1 VAMP5 XCL1 XCL2

Column: Table_1.xlsx-Table_S1-Unnamed_26
Caption: examined 29 immune-related gene sets representing multiple immune cell types, pathways, and functions ( **Supplementary Table 1**)  Click here for additional data file
Genes (70): ACP5 ACSL4 ADAT2 ADPRH AHCYL1 ANKRD10 BATF BCL2L1 CADM1 CASP1 CCR8 CD177 CD274 CHRNA6 CHST2 CHST7 CSF1 CSF2RB CTLA4 CTSC ENTPD1 ERI1 ETV7 FKBP1A GCNT1 GRSF1 HS3ST3B1 HSDL2 HTATIP2 ICOS IKZF2 IL12RB2 IL1R1 IL1R2 IL21R JAK1 KSR1 LAPTM4B LAX1 LAYN LEPROT LIMA1 LTA LY75 MAGEH1 NAB1 NDFIP2 NETO2 NFAT5 NFE2L3 NPTN PTPRJ RNF145 RRAGB SLC35F2 SOCS2 SSH1 SSTR3 TFRC THADA TIGIT TMEM184C TMPRSS6 TMT1A TNFRSF18 TNFRSF4 TRAF3 VDR ZBTB38 ZNF282

Column: Table_1.xlsx-Table_S1-Unnamed_27
Caption: examined 29 immune-related gene sets representing multiple immune cell types, pathways, and functions ( **Supplementary Table 1**)  Click here for additional data file
Genes (10): DDX4 IFIT1 IFIT2 IFIT3 IRF7 ISG20 MX1 MX2 RSAD2 TNFSF10
